Source: Rummagene, which extracts columns of genes from supplementary tables. Genes are given as human symbols even where the study used another organism, and not in the table's order.

Genes (16): KMO TREM2 IL10 CRH CX3CR1 GAPDH P2RY12 IDO1 CSF1R IL17A CYBB IL6 CD200R1 IL4 TNF MRC1
Column: fncel-17-1162966.pdf-1-Unnamed_0; fncel-17-1162966.nxml--Unnamed_0
Caption: according to our previous study (Rim et al., 2022). Primer sequences are listed in **Table 2**  Primer sequences used for real-time qPCRGAPDHCSF1RCX3CR1P2RY12TGF-bTREM2TNF-aIL-1bIL-4IL-6IL-10KMOIDOKATC1qaC3ar1CD200RIGF-1Arg1CD206NOX2CRHIL-17IFN-γTbx21Gata3RorcFoxp3

Paper: PMC10309556
